Paper: PMC9469979
Gene lists read by software from the paper's tables and supplementary files (Rummagene). Names were converted to human gene symbols, whatever the organism studied; row order is not kept.

Column: pone.0273705.s007.xlsx-Sheet1-Unnamed_1
Caption: Names of genes enriched for each group, ordered by log2 fold-change, are provided in **S7 Table**  Statistical values and genes produced by gene set enrichment analysis.(XLSX)  Click here for additional data file
Genes (46): HNF1A PRDM16 FOXO1 RBM10 NFYB MYC CDX2 RORC FLI1 AR IRX6 TFAP2C SPDEF FOXA2 WT1 CHD1 HSF1 PIN1 ZNF750 NFYA SMAD4 GLI1 FOXF2 FOXP2 HOXA11 BRCA1 ZNF217 SON MYCN BHLHA15 POLR2A TCF3 GATA4 GATA3 HIF1A UBTF MYB FOXA1 AIRE EZH2 HMGA2 GATA6 GABPA TP63 REST E2F4

Column: pone.0273705.s007.xlsx-Sheet1-Unnamed_10
Genes (47): WT1 MITF PRRX1 POU2AF1 FOXQ1 FOXF2 FOXD4L6 HSF1 GATA6 CDX2 SOX11 GATA4 EZH2 IRX6 DMRT1 TFAP2C E2F1 NR2C2 HNF1A GLI1 MYB AR HNF1B PRDM16 TSHZ3 HNF4A HIF1A NFYB SMAD4 MYCN REST NR2F2 GATA3 FOXA2 UBTF FLI1 NFKB1 TP53 HOXA11 TP63 MYC PIN1 NR4A2 CREB1 FOXP2 ZNF217 FOXO1

Column: pone.0273705.s007.xlsx-Sheet1-Unnamed_19
Genes (47): GATA6 PPARG SRF STAT1 TP63 ATF3 HOXA11 FOXP3 MYC SMAD4 FOXO1 NFIX ZFX MECOM DUX4 FLI1 HIF1A AR IRX6 E2F1 EZH2 FOXD4L6 HNF1A BNC2 IRF1 FOXQ1 FOXF2 GATA4 HMGA2 ETS1 WT1 ADARB1 REST STAT3 ARX CDX2 GLI1 ZEB1 E2F8 ZIC3 GATA3 FOXA2 HSF1 VDR FOXP2 ZNF217 PRDM16
